Paper: PMC11792145
Gene lists read by software from the paper's tables and supplementary files (Rummagene). Names were converted to human gene symbols, whatever the organism studied; row order is not kept.

Column: JPPP_18_2455068.nxml-Table_A2-countrycode_1
Genes (7): DKK1 CALR MCAT SI BCAM F2 LTA
